Paper: PMC10683150
Source: Rummagene, which extracts columns of genes from supplementary tables. Genes are given as human symbols even where the study used another organism, and not in the table's order.

Column: 13287_2023_3557_MOESM5_ESM.xlsx-B_hAMSC-CM_most_abund_proteins-Unnamed_0; 13287_2023_3557_MOESM5_ESM.xlsx-B_hAMSC-CM_most_abund_proteins-Unnamed_6
Caption: Finally, we identified the most abundant proteins among the 1**5**  Additional file 5: Table S5. Protein average area values of the 157 proteins common to the hAMSCs secretome pools 1-4 (A), and the list of the 33 most abundant proteins in the hAMSCs secretome (average area in the range1xE9-5xE7 in decreasing order) (B)
Genes (20): CALR NME1 PPIB FLNA TIMP1 FN1 SPAG1 ACTB ANXA2 TYRP1 FSTL1 MMP1 C6orf58 LDHB PGK1 CALM3 LDHA TFPI2 PRDX1 MSH2

Column: 13287_2023_3557_MOESM3_ESM.xlsx-A_157_proteins_vs_Secreted_prot-Unnamed_10
Caption: among the 157 commonly-identified proteins, using the Human Protein Atlas (HPA) Subcellular Section—Secreted proteins (279**3**)  Additional file 3: Table S3. Out of the 157 proteins common to secretome pools 1-4, these proteins have been classified as secreted proteins based on the grouping analysis against the Human Protein Atlas secretome database (B) and Sub-categories distribution of the proteins classified as secreted (C)
Genes (43): ANXA2 RCN1 IGFBP3 FBN1 VCAN NME1 LAMB1 LTBP1 EFEMP2 TIMP1 PDIA6 MMP10 PPIB THBS2 LOXL2 PDIA3 NID2 LRP1 TYRP1 P4HB MANF POSTN SERPINE1 FN1 CALR PPIA C6orf58 MSH2 C1S ANXA1 DKK3 MMP1 QSOX1 PLOD2 PDIA4 LAMC1 FSTL1 TIMP2 MMP2 LTBP2 STC1 TFPI2 CALU

Column: 13287_2023_Article_3557.nxml--Gene_name
Caption: The Proteome Discoverer software processed the LC–MS data and identified a total of **1**  List of the 157 proteins elements commonly identified in hAMSCs secretome pools 1–4TYB4MT2RLA2CYCSH3L1LEG1CALM3MYL6NDKAPPIAML12APARK7CSRP1MANFPRDX1TAGL2TAGLBASP1TIMP1GSTP1PPIBTIMP2UCHL1RL10APSB1TPISTFPI2GSTO1STC11433Z1433GPSA3TPM4IBP71433EPSB4RNT2PSA1CAPZBMARCSIBP3PNPHSPRCFSTL1MDHMANXA5G3PMDHCLDHBLDHACALUTALDOCATBDKK3ANXA2ANXA1RCN1ALDOAACTBCH3L1GDNK1C19CATDPGK1PAI1SERPHENOATXND5PCOC1PDIA6CALRFBLN4RINIEF1GTBA1BGDIAGDIBCAP1K2C8MMP1MMP10PDIA3UGPAPDIA1HARS1KPYMSAPK1C10GLU2BK1C9G6PIHNRPLLG3BPK22EK2C1TKTALBUHS71APLSTHSP7CTRXR1BIPPDIA4MMP2LMNABGH3C1STRFEC1RQSOX1HS90BPLOD2GELSLOXL2ITB1TERAENPLPOSTNEF2MVPACTN1PSAACTN4LYAGEMIL1CO6A1AMPNMAP4VINCCO1A2TSP1TSP2CO3A1CO1A1NID2CO4A2LAMC1PAPP1CO5A1LTBP1CO3IQGA1LTBP2LAMB1MYH9TLN1FINCFLNBFLNASPTN1FLNCFBN1COCA1CO6A3CSPG2PGBMLRP1
Genes (83): FLNA TXNRD1 TKT FLNC PRDX1 MVP IGFBP3 LAMC1 LOXL2 PLOD2 GAA LTBP1 LDHB CYCS THBS2 UCHL1 KRT8 NID2 CALM3 MYH9 TIMP1 DKK3 TPM4 TFPI2 MANF SERPINE1 MYL6 TYRP1 STC1 ANXA5 MAP4 ACTN1 FBN1 SPAG1 BASP1 LDHA LTBP2 LMNA FSTL1 PDIA6 VCAN EEF2 FN1 POSTN PARK7 PPIA RCN1 PDIA3 MMP10 ACTN4 EFEMP2 ALDOA GSTO1 LAMB1 HARS1 MMP2 MMP1 CALU PPIB C1R FLNB PDIA4 LRP1 ACTB VCL TIMP2 TLN1 CALR CSRP1 P4HB ANXA2 C6orf58 MSH2 PGK1 EEF1G QSOX1 HNRNPL NME1 CAPZB C1S CAP1 GSTP1 ANXA1
